Source: Rummagene, which extracts columns of genes from supplementary tables. Genes are given as human symbols even where the study used another organism, and not in the table's order.

Genes (276): ZDHHC3, HSPA1B, ACO2, SCNN1B, DDB1, RARRES2, COX5B, S100A6, REPIN1, MYOF, MX1, HDGF, LAMB2, HSP90AB1, DAP, SF3B1, APLP2, KLF4, NBL1, ADAR, ERLEC1, TMEM14C, FOLR1, HSPA5, ADM, ACTG1, KLHL24, HLA-C, PDIA3, TLE5, POLR2E, PSMB4, LGALS3, ATP6V0B, DSP, CD81, IMPA2, SLC25A6, KCNQ1, NUCLEOLIN, ARHGAP18, ARHGAP35, EFHD2, EIF4G2, ITM2B, TMEM59, POSTN, PSAP, DNAJB1, FTH1, MAL, ACTB, VPS13C, SLC3A2, SF3B2, ATF4, PIM3, EIF5, CD63, PEBP1, AKAP13, ARF1, AKR1B1, ARPC2, PRDX5, RGS2, CLCNKB, UBC, ITIH5, DDR1, PSMB3, SCNN1G, KRT18, MUC20, EZR, ESRRA, IFI27, B2M, CHD4, TAOK1, SPOCK1, BPNT2, PTP4A2, ENO1, KLF6, GNA11, FIS1, CFTR, JUN, HYOU1, RHOB, NR1D2, EGFR, HNRNPA2B1, CD9, STAT1, EMC10, MAN2A1, SSR1, DYNLL2, MTDH, WDR1, TRIP12, CIRBP, CCNI, ABHD2, SQSTM1, BSND, HIPK2, TMBIM6, NDUFB9, FAU, SDC2, TUBB4B, TXNRD1, MYO1B, RASD1, INPPL1, ATP6V0A4, GAPDH, SCNN1A, AP2M1, LGR4, PPFIA1, CDV3, RBP1, KLF10, FAM120A, HSPA1A, ECE1, ATP5F1B, TMEM9B, PLK2, HLA-B, TBC1D1, PFN2, PPP2R5C, EIF2AK1, IFI6, ATF3, GADD45B, ACTN1, TIMP3, ATP5IF1, TFCP2L1, NARF, FTL, MYL6, ZNF217, BRD2, OS9, DNAJC10, ASCL3, FOXI1, PGD, EEF2, ETS2, ID2, ENC1, NACA, BRI3, MYH9, AHNAK, LAMA4, AKAP7, HLA-F, MRFAP1, FOS, GNAS, STK39, MTSS1, MAOA, C1orf115, CIB1, PKM, TC2N, CD24, DMRT2, UBB, SARAF, CALM1, LMO4, MACROH2A1, NEDD4L, PBXIP1, GUK1, TAPBP, PTPN21, RHBDD2, PPP1R12B, GCLC, NOP53, JAK1, RNH1, SIRT2, ATP1A1, GPRC5B, CSNK1A1, PTTG1IP, PACRG, NR4A1, ZG16B, PCBP1, ATP2A2, FOSB, LMO7, CSDE1, GABARAPL1, DHCR24, KDM5B, EEIG1, HLA-A, TACSTD2, C12orf57, KIT, FBXO32, DNAJA2, TFF3, CAPNS1, KIF1C, TSPAN6, SREBF2, ITPRID2, SPTBN1, SIN3A, AUTS2, PTDSS1, NONO, CBR1, PTP4A1, RACK1, PERP, HLA-E, HERPUD1, SRSF3, COX4I1, SCAND1, STK24, APOL6, ATP1B1, HEPACAM2, MTUS1, EPCAM, EIF1, CCT6A, RERE, DUSP1, SEMA3C, GSTP1, ATP13A5, KRT7, GOLM1, SH3BP4, EEF1D, CUTA, KRT8, RBM3, ATP2A3, COX8A, STAP1, CD74, TMSB10, TPT1, BHLHE40, ATP6AP1, PRDX1, P4HB, STARD7, UBE2D3, EIF3A, CAPN2, DAG1, CANX, SCARB2, NDUFS3, PCBP2
Column: mmc4.xlsx-Ionocytes-Unnamed_6

Genes (33): SERPING1, CLEC10A, BRD2, PPA1, CALHM6, ARID5A, SAT1, CD274, HLA-A, HLA-B, STAT1, GBP4, MYD88, JAML, LSP1, HLA-DRA, RNF213, MS4A6A, PARP14, ADAM19, CST3, CD74, GBP2, PSMB3, HLA-DPA1, WARS1, RUBCN, TMSB10, IER5, ALDH3A1, ANKRD22, CXCL9, LMNB1
Column: mmc4.xlsx-Macrophages_all-Unnamed_6

Genes (1597): VPS13D, UBB, ABCA13, ZDHHC3, LAMP2, STAT6, ENTPD4, ARID5B, SERTAD1, BTAF1, KIF1C, ZNF292, ADD1, AFF4, EFEMP1, ANKRD17, BRD2, SEMA3C, SERP1, MYLIP, CCDC6, PDXDC1, CCAR1, UBR4, ADAM28, SIPA1L1, GADD45B, TMEM50A, DNMBP, DUSP5, SLC25A28, ANPEP, CEP350, MAL2, MIDN, NOLC1, HSPH1, AKAP9, WWTR1, EIF3K, KRT19, WDFY1, KDM2A, DHX32, CTNNB1, KCNK5, KLF5, CSDE1, FAU, RNH1, SON, ANP32B, TMOD3, SH3GLB2, SLC37A1, JUND, PUF60, SRSF5, GOLM1, LIMK2, PPM1K, IFITM1, GPC1, ELF3, WIPI2, CUX1, TCN2, HDGF, CTNNA1, FAM3D, ETS2, CASP3, CLK1, TRAK2, TNRC6B, WDR26, CFLAR, MAP3K2, USP8, UTRN, OSBPL2, GNPTAB, CA12, DNMT1, SEC63, PLEC, ISG20, ABCD3, SF3B1, NDRG2, CDC50B, EML4, FNBP4, OASL, TXNIP, HIPK3, MBP, IER2, PLXNB1, CD24, SF3B2, HNRNPA2B1, HOMER2, ZFAND2A, METAP2, BST2, DCAF7, PICALM, RCC2, CHMP3, NET1, CSRNP1, YAP1, ARSD, HLA-DQB1, SUPT6H, RBBP6, PGM2L1, ATP13A5, TPM3, SMARCA4, PPP1CC, TUT7, TGOLN2, ARHGAP18, C11orf58, CALR, DDX17, EXOC1, CDC50A, EEF1A1, RHOC, UBE2L6, UBE3A, SLMAP, KDM7A, RAB11FIP1, GCLC, NPTN, ZDHHC13, SLC38A1, IFI44L, HNRNPAB, BDP1, EPS8L1, MAP3K8, PRSS23, VMO1, ID3, ASCC2, STARD7, MTUS1, ATP5F1A, APLP2, SEC31A, KMT2C, TCEA3, IER5, PRRC2B, DDX46, ILRUN, EIF6, CLIC6, PRRC2C, ARHGAP35, ENTPD5, IKZF2, ANKRD13A, GABRP, CIRBP, SYNGR2, ITSN2, TOB1, DHRS9, CD74, CD82, HIPK2, SWAP70, ZNF750, SNRNP200, REST, LPP, ZKSCAN1, ARF1, ANKIB1, ADH7, HSH2D, RIGI, AP1G2, ASAH1, RAI1, SLC25A6, TIPARP, NUB1, UGCG, TLE5, NSD3, B3GALT5, MACC1, ENO1, GLG1, ATF4, COBLL1, EYA2, LRRFIP1, MUC1, AQP5, CPLANE1, TALDO1, PRPF8, EIF5B, PPA1, TNIP1, ILF3, SIX1, TRIM44, MLLT6, POR, PPP1R15A, SFSWAP, HLA-B, SH3GLB1, PKN2, TFDP2, COX7C, RNF7, CERT1, MX1, MTPN, HTATSF1, IFI16, SMARCA5, ID1, ATRX, DHX9, RTN3, HSPA8, ACTB, DLG5, PTGES, TANC1, GPRC5A, MRFAP1, FAM120A, CP, PSMB6, RSBN1L, SLC15A2, DDX60, SMAD3, NEURL3, COX14, DIS3, PLEKHA5, CD55, XRN1, GNS, SLC31A1, RAB1A, DIAPH1, EP300, TM9SF3, ATP1A1, CXCL16, TRIM2, S100A4, GAK, YME1L1, CSNK1A1, EIF2AK1, PADI1, FAM107B, CHD3, TMEM219, HLA-DRB5, RESF1, AKAP8L, HERC6, MCL1, YPEL5, TC2N, CHD1, S100P, ERN2, UBXN1, PHF20L1, TOP2B, PSMB7, AFDN, PI3, EPS8, CDK13, SOCS6, SPEN, UBXN4, SENP6, VPS13A, AKR1C3, EGFR, SAP18, LUC7L3, CCNL1, SKIC3, RRBP1, AVPI1, TJP1, SPATS2L, RTN4, PTP4A2, TUFM, SUN1, DDX21, STAT2, KMT2A, SPINK5, FCHSD2, USP47, PSMA4, CCDC80, PSMD1, ITPKC, GOLGA2, TMEM248, LRP11, PRDX6, KLHDC2, STAU1, SRSF11, EEIG1, PPDPF, ZNF185, F11R, H1-0, CEACAM5, CDKN2AIP, SLC3A2, HLA-DRB1, SEC14L2, HNRNPF, ATF6, MAGED1, VMP1, UBTF, CALM1, ALAD, COX5A, PNN, PSME2, TSPAN1, NR1D2, SDC4, GALNT7, BCL6, CDC42BPB, VPS4B, PSMC5, ARGLU1, STK39, EWSR1, WAC, SCAF11, ATOSA, PUM2, EIF4G3, OGA, CLSTN1, EIF4G1, SAMD9, NCKAP1, PARD6B, ESCO1, TMEM205, NFE2L2, WASF2, RSRP1, SLK, HSPD1, HNRNPUL1, CAP1, MUC13, SPAG9, ITM2B, F2R, ERBB2, EIF4B, SSU72, NAMPT, PITX1, CRACR2B, ADAR, CHD8, AKR1C1, SAT1, SLPI, SORT1, MX2, ECE1, RBBP7, RPN1, TTC9, CCND1, CHL1, PYGL, HSP90B1, TRIB2, DHRS3, CD63, PSD3, LAP3, PRDX1, TFRC, CDC42EP4, GGT6, ISG15, MED13L, NCOA4, PTMA, IDO1, CTTN, NUCB2, PDIA6, LDHA, TP53I11, ANXA1, WNK1, TRIM38, IRF2BP2, PRPF38B, SPG7, TMEM165, RASSF7, TKT, SLC12A2, RBM25, RABGAP1L, ARL6IP4, MECOM, CREB3L2, HECTD1, RNF10, SFPQ, CYP2J2, LYN, ZMYM2, BPIFB1, PRRG4, SEC14L1, DUOX2, FOS, SET, COX5B, ARAP2, C6orf132, MYL6, SLU7, CAPNS1, AKR1A1, TOMM20, LIMA1, FUT3, DDX1, PROM1, CTSS, SLC39A7, ZNF652, MBD2, PEBP1, PTPN3, FTL, PRR15, RNF152, MTDH, GRHL2, NFE2L1, TSPO, CAPN5, HSPA4, OGFRL1, HEBP2, GOLGA3, COPB2, MLPH, DYNLL1, BCL2L11, KPNB1, RTF1, CRK, EIF3G, PDZD8, NFAT5, ITPRID2, RANBP9, SPARCL1, SRPRA, MYO5B, COX4I1, ACSL3, TMEM123, RHBDD2, SLFN5, FOXN3, IFITM2, C1orf21, PDCD4, SLC5A3, TUBA1C, TTC19, FUS, GSTK1, MISP, S100A14, PNRC1, ZNF217, HSPA1A, LIPH, CD36, NCOR1, RAB31, PIK3R1, CCNO, ENAH, SLC25A25, PUM1, KLF3, PFDN5, ACADVL, SEPHS2, SRRT, CXCL2, AP3D1, TRAP1, TRIM29, PPP4R1, PLEKHA7, ADNP, LYPD2, NHSL3, TRIM26, CHD2, SELENBP1, LMO4, PHACTR2, GDF15, SETX, AKR1B10, SYNCRIP, APP, SETD5, SLC20A1, PSMB8, CD81, SRSF7, GNPNAT1, MVP, TRAF4, NKTR, F3, NECTIN4, ESRP1, NR3C2, RDX, ZFP36L2, PLEKHB2, TMCO1, DDX24, COPA, ETV6, LRP10, SLC25A36, KIF2A, PSME1, CDK5RAP2, ATP6V1G1, MYO1B, UPK1B, ITGB8, PPP4R3A, NOP53, HNRNPU, ZBTB7A, NONO, TRIM33, RAB13, KIAA0513, BCLAF1, PDLIM5, ACTR2, SNRPD2, NDUFA2, PSME4, CHMP4B, PSMD12, DAZAP2, CMTM6, CNN3, UQCRC2, TRIM8, CCPG1, SCAMP2, USP34, ANKRD36C, SOX4, DTX4, EMC10, PAPOLA, SP110, PTPRA, WFDC2, TMT1A, KRT7, CLDN1, EEF2, JTB, CYFIP2, DENND2C, FER1L6, ZC3H13, RAP2B, THRAP3, CAPN1, MAPKAPK2, ANKLE2, ALDH1A3, DNAJA1, SMCHD1, ZNF326, APOL6, ALOX15, SRSF3, MBNL1, PLEKHG1, RAB37, TRIM24, ALDH3A1, A4GALT, FTH1, ITGB1, CHST9, NRDC, SREK1, SLC6A14, SOCS3, TERF2IP, C3, JUN, B2M, PODXL, TOR1AIP2, FLII, LRATD1, PTK2, HSPB1, NIPBL, ZNF24, SECTM1, SYF2, RSF1, MEA1, CXCL3, SPRR3, KLF2, AKR1C2, DDX42, XRCC5, UHMK1, RAB14, PIK3R3, SIRT7, UBE2H, CAB39L, HSBP1, KRT23, GPT2, TOB2, NFKBIA, UBC, EIF2AK2, EFNA1, LY6E, BAZ1A, PAQR4, CYC1, CLTC, ZNF644, CYP2S1, CKB, ARFGEF1, HDLBP, PGRMC1, EPHA2, H2AJ, CTSH, SETD2, GSTP1, ARHGEF28, EFCAB14, LY6D, G3BP2, CARMIL1, CMYA5, GIGYF2, GCC2, ETF1, LPCAT4, DNAJB1, ABHD11, HSPA5, NR4A1, KIAA1191, S100A6, CRYM, ACBD3, PIK3IP1, PSMB9, SPINT2, OPTN, LCN2, PDLIM1, LAMP1, RABGAP1, SLC28A3, ASS1, FBXW5, N4BP2L2, MIA2, PTTG1IP, UBA52, SERINC3, RERE, KDM5B, VGLL4, PLPP2, NFIB, NANS, ARPC5, MTMR10, HSP90AA1, EFHD2, RBM3, SEC62, SPINT1, SLC60A1, WNT7B, EIF4A2, KDM3B, ZNHIT6, IBTK, ANK3, HLA-E, GNL3, CLU, TACSTD2, ALDH9A1, PRKAR2B, HADHA, KLF4, STK24, LMNA, PSCA, CLDN4, EPHX1, TM4SF1, HP1BP3, BAG6, ATP7B, S100A8, CYP2F1, PCBP2, CD151, DLG3, CHMP2A, ATP2C2, LARP4B, NAPA, HNRNPH1, TMBIM6, ERBB3, CTTNBP2NL, PTPRU, EIF5, YTHDC1, HNRNPC, C1orf116, COX8A, CCNI, LITAF, TUBA1B, DSTN, SCNN1A, FUBP1, RORA, GAN, U2SURP, CTBP2, C6orf62, TMX4, SLC16A9, ATP6V0B, IQGAP1, DSP, JAK1, CDH1, RDH10, EMP1, SUPT5H, PIM3, PLSCR1, ATF3, CDC42BPA, GK5, SECISBP2L, SELENOP, PKM, UBXN6, CD46, TCP1, CNBP, TMEM213, RNF115, ABHD2, CCNT2, CDKN1A, KRT6A, DCAF5, EIF4G2, SERBP1, NEBL, PERP, MYO6, TENT5A, DYNC1H1, TAPBP, GSPT1, BAZ2A, GGNBP2, RIPK1, KMT2E, SCO2, NT5C2, ASRGL1, ASPH, BHLHE40, SIN3A, TRAM1, PSMC3, GUK1, NCOA3, TPD52L1, SERINC2, PER2, LYNX1, MYOF, HLA-F, LAMB3, CBR1, CHD4, GBP1, MPZL2, GTF2F1, ACAP2, HLA-C, BCAP31, MUC4, IGFBP3, PTPN11, CPEB4, ACIN1, NEDD4L, PTPRK, ELL2, CHD6, EPB41L1, PABPC1, SLC38A2, SGPL1, BAG1, CARD19, RBM47, NEDD8, NIBAN2, SLC5A8, UBE2R2, TJP3, ANKRD11, SESTD1, PTPRF, PMAIP1, TAX1BP1, BLTP1, GALNT12, UGT2A1, EPAS1, G3BP1, CTSD, AUP1, TSC22D1, MAN1A2, FBXO34, GRB2, ENSA, SMC1A, CTSC, ANAPC5, SPTAN1, INSIG1, JMJD1C, IQGAP2, NUP50, GOLGA4, TRIP10, BOD1L1, MXD1, TSPAN13, TAOK1, VEGFA, NQO1, TMED4, WDR45B, KIF13B, BIRC6, NFX1, GNB1, GNG5, CCDC186, WDR1, OSBP, CTSB, KIAA1217, B4GALT4, AGR2, OAS1, CEMIP2, MKRN1, MSMB, LDLRAP1, MCU, CXCL8, MAGED2, SRI, SDC1, GOLM2, PLAC8, TAF7, RASSF9, FBXO32, RIF1, SH3BGRL3, MED13, SP3, SRSF2, SQSTM1, KRT4, SLC44A4, SCPEP1, USP15, ACTN4, EIF3A, TCIRG1, EI24, SDF4, SEC61A1, NPC2, MPV17L, BMPR2, CTNND1, SERPING1, ST14, CXCL17, RSAD2, MET, PSMB4, NDUFV1, BLVRB, IFITM3, GLUL, IL6ST, FOXA1, LARP1, CHKA, TRIM56, EIF4A3, ZNF148, HNRNPM, ITCH, PFKL, SAMD9L, VCL, PPIB, STK17B, SCARB2, RHOA, PER3, RIOK3, DTX3L, KTN1, PRDX5, EIF1, PCDH1, PDXK, ADAM9, ALPL, STARD10, DTX2, SRSF4, KIAA0232, PSMD2, CANX, ATP5IF1, CIB1, PPL, ALDH2, BPTF, CAST, SSR4, TM9SF2, RABL6, CXXC5, GOLGB1, PDIA4, EPS8L2, TMED3, CAMK2D, CLDN7, KHDRBS1, ATP6V0E1, KIF5B, RSRC2, CIAO1, RBFOX2, GAPVD1, DNAJA4, SMG1, SOD1, CCDC47, ABCF1, CYTH1, PLAAT4, NAA50, CFL1, S100A10, UBQLN1, B4GALT5, FMO2, SGK1, LMTK2, PRR14L, VPS13C, MUC16, DGKH, IFIT3, SMAGP, PDIA3, KCMF1, TUBB4B, OSBPL8, RUNX1, KCNE3, TMC5, CCT6A, IST1, KARS1, SYNE2, HNRNPD, HERPUD1, ST6GALNAC1, FAM107A, TAB2, H3-3B, HNRNPR, IDH2, CUL4A, ZZEF1, NUCKS1, TPM4, OAZ1, TTC3, DUSP1, CAPN2, MYO5C, MDK, ATP6AP1, IER3, CIRSR, MYCBP2, CYB561, ANXA2, TYMP, HM13, CEACAM6, PHB1, CHMP1B, RBM5, DYNLL2, RARRES1, TAP1, LONP2, ALDH3B1, RNF114, MATR3, ANXA11, LRRC8A, AMOTL2, TPT1, BAZ1B, CTDSPL, TRIM22, FRMD4B, JUNB, ARHGAP5, PFKP, HSPA1B, AUTS2, EIF4EBP2, LASP1, ICMT, SAA1, EIF3B, SMC5, TSPAN14, CLINT1, EIF3H, ADAM10, HES1, BRD10, SOX2, STIM2, PLCE1, PTBP3, CHD9, TMEM59, SYTL2, XAF1, NUFIP2, EMP2, LLGL2, BRI3, S100A16, DLG1, TET2, HCLS1, FHL2, PABPC4, LCOR, CD164, PCM1, KIF21A, REEP3, NCK2, HK1, PPM1L, KPNA3, EPSTI1, HSPA9, BBX, YY1, SORBS2, PDS5A, FAM114A1, IFI27, DDB1, CNDP2, YWHAZ, CST3, STUB1, RBMX, LDHB, SEL1L3, CLTA, ITPR3, PPP1R12A, PSAP, ATF7IP, ARF6, CDCP1, SRRM2, DYNC1LI2, VPS28, TBC1D9B, MIA3, DAP, PNISR, ORMDL3, ADIRF, STRBP, MDH2, SPSB3, PHACTR4, GRHL1, ZFP91, MFSD6, GNAS, STAT3, RAB7A, PPFIA1, MUC20, PPIG, IRF1, TPI1, ALDH3A2, OS9, TMED10, NCOA2, MYL12A, DUS1L, USP7, AQP3, MACF1, OTUD7B, SLC4A11, TPR, CDK12, CTCF, LAMTOR5, SMARCC1, ST6GAL1, PRPF40A, ST8SIA4, KRAS, CAND1, STK38, DDX5, VPS37B, RBM39, IRAK1, MRTFB, SARAF, VSIG2, ZBTB38, CTR9, PIGT, MMP10, ACTG1, PLEKHH1, CD44, HLA-DRA, TRIP12, SCP2, ARRB2, PALLD, DDR1, LMO7, ARCN1, RHOB, CALCOCO2, RAB5A, MTCH1, EHF, ATP8B1, TSPYL2, BCAS1, GSN, P4HB, CASP7, ZDHHC20, LAPTM4B, TXNRD1, REEP5, MYL12B, SERINC1, TRAK1, MSLN, CGN, TSPAN3, TP53BP2, CAPN13, TGM2, ARLN, EXPH5, PBX1, DAAM1, UGP2, SFN, ELAPOR1, B4GALT1, NOS2, SMARCC2, ME3, ERGIC3, OXR1, TMF1, CYB5A, IFT54, TNKS2, CD2AP, ADGRF1, ELF1, HNRNPK, S100A11, CRYBG1, PPM1G, SRP14, ZFR, CSNK1D, ERLEC1, MACROH2A1, AHCYL1, ABCC4, CCDC69, VAMP8, ZNF638, PDCD6IP, UBE2D3, SMARCA2, ASH1L, MAVS, ARID4B, PRSS8, ARID2, IQSEC1, TMEM259, YBX3, WASL, BTG2, ARRDC3, EIF2AK3, DUOXA1, PRP4K, NTS, RHOV, RAB11A, PAFAH1B1, UGDH, LRIG1, OAS3, MYH9, EMC4, SORL1, REL, TNFSF10, PNPLA2, CSTB, PSMD7, GPBP1, DNAJC3, NSD1, MLEC, FMO3, GDE1, ARHGEF12, ALCAM, LGALS3BP, SRRM1, KDM5A, SLC2A1, SLC44A2, SNX6, CAMK1D, CD59, SH3RF1, GHITM, NDUFB10, USO1, RNF213, CLUH, HUWE1, ARHGAP32, RNF19A, NFKBIZ, CNP, ECHS1, WAPL, RPN2, PPP2CA, AGRN, HNRNPDL, DDIT3, CORO2A, VTCN1, CCDC88C, MAGI3, ZFAND5, S100A13, EID1, RC3H1, PSMA3, CLIP1, ADGRG1, CEBPD, TMED9, FXYD3, LGALS8, HLA-A, MARK3, RXRA, TMSB10, SLTM, UBR5, CYLD, KLF6, RALBP1, CACUL1, IFIH1, SGSM2, ANXA5, KIAA0319L, GAPDH, CBX4, ZNF106, CSNK1G2, IFI44, NHERF1, VCP, DEDD2, CAMK2G, XRCC6, MSI2, NUMA1, PLCB4, LAPTM4A, ARPC2, SPTBN1, FOSB, AP2M1, SCIN, UBE2K, UPF1, ID2, TMEM150C, ATP10B, SKP1, RAD21, OAS2, ATMIN, PATJ, GSR, NIBAN1, AHI1, YWHAB, TCERG1, PTBP1, PLA2R1, FBP1, TCF25, CD47, PHIP, CREBBP, GPR107, UAP1, RAI14, PSMB1, NFIA, TAF15, ADD3, MYH14, RAB2A, PLEKHS1, PIGR, ECPAS, TLN1, UBE2J1, EFNB2, BTG1, ATP2A2, BAZ2B, ATP5F1B, PLXNB2, C19orf33, GRN, TACC1, EGR1, GPI, EDF1, STAT1, BRD4, PJA2, CPD, ERBIN, DYRK2, AMD1, ZMYM4, LMAN1, GLTP, IVNS1ABP, SLC6A6, PARP9, IFI6, ZNFX1, NR2F6, SLC25A3, SDCBP2, ARL1, TSHZ2, UNC93B1, PGD, SASH1, DNAJC2, ARFGEF3, AKAP13, BRWD1, MAFF, RASEF, MAPKAP1, MLF2, TNFAIP2, NACA, TMEM87A, AHNAK, FUT2, RMDN3, USP53, CDC5L, CNOT1, ATP1B1, ZNF207, GNE, PCBP1, STEAP4, POLR2A, PTPN13, FNDC3B, DNAJC5, GPX4, CPNE3, ATXN7L3B, LRIG3, CKAP4, SPTLC2, RACK1, IGF1R, PTPRZ1, SP100, ZFHX3, ESRP2, EIF3D, SMIM14, TSPAN6, HDAC7, KLF10, CFH, RAC1, MAP7, RND3, ZFP36L1, PARP14, CDC37, IK, BAG3, NUCLEOLIN, ALDH1A1, JUP, BICDL2, ADH1C, PSMB3, BAG5, TMPRSS4, WARS1, DICER1, NFIC, PRDM2, UBAP2L, CDV3, IL1R1, TMEM160, CCNL2, IGF2R, KRT18, NPEPPS, IFIT1, ZFP36, IRS2, BSPRY, RBM33, DUSP10, APOL1, HSP90AB1, N4BP1, ABLIM1, PHF3, TACC2, DDX3X, PSMG3, H6PD, GALNT5, CHP1, EEF1D, HAPSTR1, FLNB, ALAS1, RNF145, ANKRD12, USP22, HPGD, EZR, THOC2, TOP1, BTF3, SSRP1, IDH1, SAMHD1, TRA2B, FOSL2, RYBP, SHISA5, ZMYND8, LGALS3, GNG12, PRKAR2A
Column: mmc4.xlsx-Secretory_Cells_all-Unnamed_6

Genes (97): RSPH1, SAA1, TGM2, S100A7, KRT6C, CYP4B1, MX1, KRT17, KRT16, S100A4, SERPINB3, S100A9, SERINC2, MSLN, KRT4, KLK8, ATP5F1E, VEGFA, GSTP1, TMEM160, KRT6A, PDZK1IP1, CPA4, ALDH3A1, GNE, GBP1, NR4A2, CXCL17, SERPINB4, UACA, PTTG1IP, POR, LRG1, CEBPD, FCGBP, CALR, SLC5A3, MUC16, CCDC80, SPRR2D, CD46, KRT19, SPRR1B, CALM2, CD55, S100A8, LCN2, GRN, GLUL, ELOB, LAMC2, EEIG1, HES2, RAC1, HSP90B1, PRDX5, AHNAK2, YWHAE, TMSB10, ERO1A, TRIOBP, CEACAM7, AQP3, SERPINB1, RNF19A, DSG2, S100A12, CD24, SDR16C5, TSPAN1, PLAT, SLC38A2, NTN4, DHCR24, HDLBP, SERF2, C3, FTH1, RHOC, CD59, FTL, CANX, TXNIP, CSTB, UQCRQ, NABP1, TIMP3, COXFA4L3, SAA2, KATNBL1, NAPRT, BEST1, AGR2, SYNGR2, WARS1, CARHSP1, MUC1
Column: mmc4.xlsx-Squamous_Cells_all-Unnamed_6

Genes (150): DYNLL1, NFKBIA, MYL6, IFI6, GZMA, CFLAR, NOP56, EIF2AK2, HAPSTR1, ADAR, PREX1, RHOA, HLA-E, ITGAL, ATF4, GBP1, ARHGAP30, TOP1, SNRNP200, STK17A, ARPC2, MYLIP, IFI16, HLA-A, CLK1, IRS2, SP100, ACAP1, OAZ1, CD74, GBP2, SLAMF7, STOM, IFITM2, KLF6, EZR, PABPC1, LCP2, CD3D, ATP2A2, CALR, LDHA, UBC, TMBIM6, IL2RB, VIM, TXNIP, EHD1, CSRNP1, ID2, CIRBP, KLF2, LCK, HLA-F, PPP1R15A, SAMD9L, FLNA, GZMB, NUCLEOLIN, TMSB10, MCL1, GADD45B, LPIN2, EIF4A3, IFI44L, SUN2, TLN1, ISG20, APOL6, UBB, VCP, HSP90B1, RNF213, EEF1D, SERTAD1, STAT1, CDV3, ACTB, XAF1, LCP1, ARRDC3, PSTPIP1, PRNP, CORO1A, EIF4G2, JUN, ENO1, GNLY, PNP, PRF1, ODC1, GAPDH, HSPA1B, HSP90AA1, PPP1R16B, TAP1, HCLS1, HLA-C, SAP18, TAGAP, BRD2, HLA-B, EEF2, PSME1, FAM53C, IKZF3, DNAJB1, ZC3HAV1, APOBEC3G, HSP90AB1, CANX, ATF3, TUBB4B, ATP5F1B, TUBA4A, AHNAK, HSPA6, HSPH1, HNRNPA2B1, SEMA4D, NACA, FAM107B, ISG15, FOS, RYBP, SQSTM1, SRGN, BCL2L11, CBX4, HNRNPH1, LAG3, AHSA1, UBA52, DUSP4, LNPEP, B2M, IVNS1ABP, PSMB9, SLA, PSMB4, GTF2B, IER5, DEDD2, MX1, RAC2, HSPA5, SARAF, HSPA8, ACTG1, GNAS
Column: mmc4.xlsx-T_Cells_all-Unnamed_6

Genes (59): LDHA, CAPNS1, AZGP1, PI3, SAA1, ENO1, C3, UQCRQ, C1orf116, MSLN, FUT2, LCN2, DHCR24, AGR2, ACTB, CCDC69, S100A9, SCD, GLUL, S100A8, NIBAN1, TSPAN1, EIF3K, TUBB, EPAS1, SLC44A4, CYP4B1, KRT19, MLEC, PSCA, PRRC2B, CD36, RARRES1, KRT18, ASRGL1, EIF3A, CYP1B1, CAPN13, HSPA8, HLA-DRB1, SELENBP1, AKR1A1, HDLBP, SERPINB3, XBP1, UPF1, PLEKHS1, SERF2, VAMP8, TJP3, IFITM2, AQP5, P4HB, HSP90AB1, GALNT7, OAZ1, S100P, GUK1, SORD
Column: mmc4.xlsx-AZGP1_high_Goblet_Cells-Unnamed_6

Genes (18): ETV6, BTNL9, TOGARAM2, IFI44L, ABCA13, PARP14, CFAP70, IFI44, GRAMD2A, PIGR, TNFAIP2, TBC1D8, MX1, PROM1, STAT2, RNF213, IFI6, WDR6
Column: mmc4.xlsx-BEST4_high_Cilia_high_Ciliated-Unnamed_6

Genes (77): HSD17B13, ACTG1, TDRD1, SNTB1, PSMB3, DYNLT4, STOM, MAPK15, SCO2, SFPQ, RYR3, LRRC36, UGT2A1, DAZAP1, TFCP2L1, RAB34, PIGR, ACADM, CIMAP1B, DDX3Y, DDX24, RHBDD2, SAT1, ISG15, S100A11, EGR1, ATP5PB, TMEM67, FKBP5, GSTA2, SERPINB1, CTSH, TMEM154, IL33, AGR3, PROS1, SPON2, TMEM14B, NDUFB9, B9D1, ALDH1A1, GAPVD1, PROM1, CXCL17, EIF5A, EPPIN, SLC6A6, DNAAF1, TUBA1A, METTL27, GRAMD2B, TBC1D8, HOMER2, F11R, IFITM1, ACTB, PRSS23, C12orf75, PLAC8, VIM, FTO, AHNAK2, IFI44L, USF1, TNFAIP2, RBM3, TSC22D3, CWH43, DNAH5, ELF3, ABCA13, FUS, IGFBP2, ZNF326, TPR, NFE2L2, OMG
Column: mmc4.xlsx-Early_Resp_FOXJ1_high_Ciliated-Unnamed_6

Genes (204): MX2, SLC6A8, ANP32B, SLC6A6, TFCP2L1, MX1, SPRR3, DUSP1, DUSP2, FAM107B, PER3, NR4A1, DUSP6, APOL1, ETV6, DDX60, SLK, PNISR, FLT1, CFD, SCNN1B, PSME1, TRIM22, ISG15, GPX2, MSMB, F2R, DHRS3, TAP1, PGD, TMOD3, HLA-DRB5, ATP1A1, STAT1, LMO7, SAMD9, IGFBP3, PTMA, KRT24, PLXNB1, ANKRD36C, MAFF, PLAAT4, CLEC7A, CYP4B1, LRRC26, TGM2, HERC6, TCIM, CCDC80, TNFAIP2, IDI1, SH3RF1, NLRC5, AKR1C2, CCND1, SAMD9L, ZNFX1, IFIH1, EFHD2, CYP2A6, TSC22D3, CEACAM5, HCAR3, RIGI, UBE2L6, PLSCR1, DDX60L, S100A10, XAF1, PHACTR2, NINJ1, CEACAM6, ARHGAP18, TM4SF1, PI3, CPLANE1, OGFRL1, TRIB2, TCERG1, ASS1, CYP2S1, PARP14, EPSTI1, PRDX1, FDFT1, CCDC88C, CYP2A13, TNFSF10, S100A4, ADIRF, SLC12A2, DEPTOR, IFI6, FBXW4, BST2, SECTM1, ZBTB16, ATP7B, TYMP, LAP3, SACK1D, TPR, LY6E, SLC26A2, IFITM2, DHCR24, PARP9, FBP1, GLUL, TP53I3, ADH7, MSMO1, KRT4, ST8SIA4, SLC6A14, STEAP3, OAS3, ARRDC2, MUC4, IFI27, ITGB8, APOL6, STAT2, NFE2L2, SCNN1G, HCAR2, C6orf132, CYLD, PTGES, ALOX15, SP100, OAS2, APP, TAPBP, AXIN2, PTGS2, RBM25, RNF213, OAS1, SQLE, PDK4, VPS13C, WARS1, NQO1, MYOF, B3GALT5, SLFN5, IFI44, CAST, PTPRZ1, CELF2, NDFIP1, MACC1, IFITM3, ALDH3A1, PSME2, PADI1, PDE4DIP, LDLR, SDC1, HSD11B2, OPTN, DHCR7, GALNT5, RESF1, ALOX15B, HDAC5, CMYA5, LGALS9, S100A16, FLNB, KIF1C, CMPK2, CD151, SLC28A3, SERPINF1, PPARGC1A, CD82, AQP5, IFITM1, IFIT3, TENT5C, ALDH1A1, CCN1, CTSS, ADAR, XBP1, MDK, IFI44L, EIF2AK2, TP53I11, AQP3, HMGCS1, AHI1, SMCHD1, SORD, IFIT1, NSMCE4A, RCC2, FKBP5, RSAD2, NUCLEOLIN, RBM3
Column: mmc4.xlsx-Early_Response_Secretory_Cells-Unnamed_6

Genes (90): FAM216B, CARS1, MYH10, ARL3, CFAP53, MAP6, COBL, IL5RA, SMC1A, TBC1D8, MAPK15, IFT54, CCDC190, KRT18, STOM, PROM1, ENKUR, FKBP5, PTPRT, DDX3Y, ERP29, DNAJA1, CDKN1A, RSPH1, NFX1, PBXIP1, FTH1, DTHD1, APBB1, CFAP45, HOATZ, CKB, CFAP263, CYB5A, GSTA2, P4HA2, SLC44A4, PLEKHB1, MGLL, AHNAK2, CFAP100, ACACA, STMND1, NELL2, HNRNPC, CYP4B1, MAP1A, SLC6A6, ANXA4, RIBC1, IL33, FHAD1, FTO, SOD1, ACTG1, HSP90AA1, HSPA8, IGFBP5, MPC2, C1orf87, DRC1, PIGR, OSBPL6, AGR2, UCHL1, OAZ1, PPP1R16A, HSP90AB1, PEX6, SAMD15, NFE2L1, PDCD6IP, DNAAF11, NLRP1, BAIAP3, HSPA4, RYR3, APOD, ZNF106, STEAP3, SAMHD1, ERBB4, MAPK8IP1, SFPQ, PPIL6, RBM3, SLPI, LDLRAD1, DNALI1, HEATR5B
Column: mmc4.xlsx-FOXJ1_high_Ciliated_Cells-Unnamed_6

Genes (45): PLEKHH1, CP, RNF213, IFIT1, PARP14, XAF1, UBA6, XRN1, MX2, SP100, DDX60, PDXDC1, OAS2, STAT1, FER1L6, DDX24, ADAR, TCF25, TRIM22, MX1, MTUS1, AHI1, IFIT3, LMO7, SLC28A3, RBM25, HERC6, USP15, EIF2AK2, TNFSF10, TRIP12, IFI44, RIGI, STAT2, PARP9, IFI44L, SFPQ, S100A9, EPSTI1, GK5, ISG15, FAM107B, TNFAIP2, IFI6, IFI27
Column: mmc4.xlsx-MUC5AC_high_Goblet_Cells-Unnamed_6

Genes (346): UBR5, TRAP1, CCPG1, LMO7, SAMD9L, FAM107B, TRIM69, ATP6V0A2, HNRNPR, PPP1CB, GAPDH, TRIM8, SF3B1, ELF3, RP1, TXNIP, ATP2B1, ZNFX1, GBP4, PSMB3, PRKAR1A, ATP6V0A4, LRRC74B, METRN, SERPING1, IFIT1, SEC63, TTC21A, SP100, PYGL, RNF19A, ILF3, LAMP3, HELZ2, LCN2, CCNL1, IFIT3, UTRN, RHOA, TSPAN3, ST6GALNAC1, DDX24, ETV6, MYL12A, APP, PSME4, TMC5, APLP2, OAS1, IFITM2, DIAPH2, APOL1, AP2B1, GLUL, PDXDC1, SLC4A11, ATP1A1, MTUS1, BRD2, STARD7, CCN2, EXOC3, SHISA5, HSPA8, CTSS, GPX2, CLDN1, TMEM123, AKR1C2, SLC25A6, SPG7, SLC23A2, PROM1, B3GNT5, EIF2AK2, SORT1, LYPD2, TNFRSF19, HSP90AA1, PLEKHA4, PELI1, PALLD, CFAP53, EPSTI1, CHST9, KIAA1217, RNF213, OSBPL2, SPTBN1, TMEM67, DUS1L, DUOXA1, KIAA0232, LAP3, ARMH1, ASRGL1, PSME2, STOM, HDGF, HSPB1, ACTB, IFI44L, PLAAT4, OGFR, TRIM2, PRR14L, CLINT1, LPGAT1, BUD23, ANKRD54, CES1, PERP, SLFN5, APOL6, KLF4, OAS3, ADAR, IFITM1, SP110, CACYBP, LGALS3BP, CRACR2B, PIAS3, EIF4G2, SWAP70, UBR4, DDX42, B3GNT7, RSAD2, OASL, IFI6, UACA, IFI16, EHD4, ISG20, ATP1B1, CAMSAP1, RERE, TRAF4, ARHGAP32, LYN, CCDC88C, SLC25A3, LY6E, S100A8, MYO1B, SCO2, IFI27, POMT2, GSTA2, MYOF, CIRBP, IDS, IFT172, CTSB, ANXA11, IFIH1, TALDO1, CDCP1, PLSCR1, PEBP1, PFKP, TMT1A, NUCLEOLIN, SNRNP200, YWHAZ, KLF6, CBR1, JUN, RBM5, APEX1, EEF2K, SRSF5, DDX60, TNFAIP2, OXTR, DIAPH1, STAT1, GCLC, PARP9, ADH7, SLC6A6, ATF4, PIGR, HNRNPDL, ESRRA, CYB561A3, SGSM2, TMEM45B, GSN, HNRNPK, UBE2L6, RIGI, ZNF664, BDH1, MACC1, CPEB4, DNAAF1, TMEM190, RBM25, PPM1L, LRP10, IFT38, SPARCL1, CLUH, WDR90, RBM3, DYNC1H1, DDX5, CXCL17, PSMB9, HLA-F, EZR, ITM2B, CDH1, CAPN2, UCP2, MX1, AKR1B10, SLC26A2, OAS2, IRF1, FRMD4B, RHBDD2, DNHD1, GRHL2, ANXA1, DUOX2, RBP1, EPCAM, TRIM22, CD38, HLA-E, CFAP119, MYL12B, RHOU, LZTFL1, NHSL3, SMG7, UNC93B1, TRAK1, TPGS2, KIF2A, BTNL9, CMPK2, TAPBP, PRDX1, REC8, ATP12A, ZFAND5, PRSS23, CTNNB1, SERPINB1, GCLM, MARK3, RBM47, TBC1D8, STING1, HAPSTR1, IFITM3, AGRN, OPTN, CELSR1, SFPQ, PLAAT3, SAMD9, WDR26, PLAC8, LARP1, UBC, MYO5B, IDI1, HLA-C, DLG5, TXNRD1, EIF5, CTNNAL1, MDM2, TCERG1, PER1, PGD, ISG15, HMGXB3, AQP3, ALDH3A1, MX2, DSP, XAF1, HK1, FUS, GNA14, LIMK2, GBP5, XRCC5, HIPK2, SAA1, DRC3, JAK2, DTX3L, PARP14, ACTG1, MAP3K2, GOLM2, HNRNPD, ANKRD28, STAT3, ABCA13, WARS1, PLXNB2, TACSTD2, TMEM245, PARP12, NDRG2, ALDH1A1, CFLAR, CTSH, HERC6, GSTA1, SLC2A1, XRN1, SRSF2, S100A9, GSR, SOD2, RTP4, CEP170B, IFI44, STAT2, PDIA3, SDC4, GBP1, MKRN1, WDR1, GGT6, SAT1, POLR2A, CBR3, MUC1, TAP1, PRPF8, RAB31, SRSF3, SLC37A1, CSNK1G2, PLXNB1, PPP1R15A
Column: mmc4.xlsx-Interferon_Responsive_Ciliated-Unnamed_6

Genes (7): SERPINB3, BPIFA1, GPX2, IFI6, SCGB1A1, MX1, IFI44
Column: mmc4.xlsx-SCGB1A1_high_Goblet_Cells-Unnamed_6

Genes (135): GLUL, PFN1, HNRNPA1, ENO1, KLF6, H3-3B, S100A11, PPIB, HSPA1A, CD9, HES1, YBX1, DSG2, ASS1, TAGLN2, AQP5, ATP5MC1, COX5B, ANXA1, PPP1CB, PSMA7, UQCRQ, NPM1, UQCR10, PSMB6, DUSP1, MYL6, S100A14, NDUFA13, MORF4L1, COX6B1, PTMA, PRDX1, ZFP36, GSTP1, RBM3, JUN, SAA2, UBB, CCN1, RAB10, PTTG1IP, TPI1, UBC, CSTA, GAPDH, SERF2, KRT23, JUND, TMED2, NFKBIA, CDC42, GSR, PPP1CA, DUSP5, ACTB, ELF3, CXCL8, PPP1R15A, SYNE2, CPLANE1, KRT24, UQCR11, KRT7, SRSF3, SET, BPIFA1, YWHAE, PLK2, GDI2, HINT1, KRT8, AHR, NCOA7, C19orf33, COX7B, HSPB1, ARHGDIB, JUNB, APRT, ELOB, ADAM28, H1-0, LTAP1, SLIRP, COX7A2, FTL, ATP5ME, TMSB4X, NDUFB2, ATP5PO, EIF1, RAC1, EEF2, SLC25A5, STAT1, CD55, F3, VAMP8, S100A9, HNRNPK, PPDPF, FTH1, TKT, RND3, CTSD, H2AZ1, COX6A1, EEF1A1, ATP5MF, PABPC1, SLC38A2, ABCA13, DNAJB1, SOCS3, PKM, TXN, CBX3, SPTSSA, IER2, TPM4, PSAP, TMA7, PRSS23, CAP1, SERPINB4, NDUFA6, BHLHE40, MIF, DHCR24, SAA1, HEBP2, COXFA4, CLIC1, CLDN7
Column: mmc4.xlsx-SERPINB11_high_Secretory_Cells-Unnamed_6

Genes (94): PPL, S100P, CANX, PRDX5, BPIFB1, CDHR3, ANXA2, H3-3B, TSPAN1, KRT24, CYP4B1, S100A8, HLA-A, MUC1, CLDN4, AGR2, CCDC80, FOS, ATP1B1, COXFA4L3, WFDC2, TMEM59, DHCR24, ATP1A1, B2M, TPM4, CD59, GNAS, FAM216B, KRT19, VAMP8, AHNAK2, SAT1, CCN1, CAPN2, CAPS, PSAP, FTH1, S100A9, EZR, GPRC5A, HSPA1B, KRT23, CCL5, KRT7, DUSP1, TMBIM6, GSTP1, SPMIP6, SLC44A4, SOD1, CTSD, RSPH1, KRT17, CD55, SERPINB3, MUC4, ALCAM, TACSTD2, F3, DSP, MUC16, VMO1, HSPA1A, CKB, KLF5, ATP5IF1, TXNIP, SERF2, CALM1, HLA-B, AHNAK, CLU, KRT6A, GLUL, CALM2, ELF3, TPPP3, SPRR1B, ANXA1, HSP90AA1, CD24, LCN2, PSCA, GDF15, FTL, CDKN1A, SLPI, LGALS3, TSPAN3, MYL6, CIB1, TPT1, SAA1
Column: mmc4.xlsx-CCL5_high_Squamous_Cells-Unnamed_6

Paper: PMC8299217 (part 2 of 4)
